Paper: PMC12333943
Gene lists read by software from the paper's tables and supplementary files (Rummagene). Names were converted to human gene symbols, whatever the organism studied; row order is not kept.

Column: jciinsight-10-187942-s164.pdf-0-Gene
Genes (16): GCLM PLN ACTA1 NPPB TTL SOX1 GCLC DES MYH7 GATA4 NES NODAL NPPA GSR ATP2A2 NQO1

Column: jciinsight-10-187942-s166.xlsx-Figure_5E-WT; jciinsight-10-187942-s166.xlsx-Figure_5E-G219S
Genes (5): MYH6 NPPA MYH7 NPPB ACTA1

Column: jciinsight-10-187942-s166.xlsx-Figure_6A-Gene
Genes (848): PTX3 ANKRD22 SCARA3 PLPP2 PTPRC PPP1R3A SERPINA1 TSPAN8 TIMP1 MIA2 HOXB9 APOBEC2 DPPA4 SLC27A6 RAB11FIP1 CLDN6 POTEE C6orf141 RAB9B CAMK2B HSPB6 PI15 DPP4 TMPRSS2 PLEKHA7 TNFRSF11A MLF1 JPH2 DNAJC6 HMOX1 CSRP3 XIRP1 SLC16A7 INPP4B CFL2 SPINT2 ALDH18A1 MYBPHL SCN5A C6orf132 CTNNA3 UNC45B DCDC2 COL19A1 HOPX CACNA1C GRHL2 C1orf105 RAB25 FITM1 AGR2 IGF1 SYK PTGER3 EGFL6 RNF128 SSBP2 SRPK3 TNFSF10 OBSCN SLITRK4 FXYD1 CTSS COL9A1 PDE4B EPHA4 SERINC2 CGN MYLK3 PTPN20 ITGA7 GFRA1 FBXO2 SYNE4 CCDC69 GAS2 HLA-B IYD ENO3 CFI KRT19 DMTN MTUS2 TBX5 TRIM54 SSH2 POPDC2 DNER RSPO2 CALN1 ANKS4B SAMTOR SLC16A12 HOXD4 DTNA MB SALL4 DLK1 LRRC32 KYNU DDC HLA-C PTAFR OLR1 CXCL5 CCKAR HLA-A PKP3 VIL1 KDF1 ISX HOXA13 LGALS3 GPR160 FYB1 CARD10 NPPA CDX2 MYL2 COMP DGKI MYO18B ARHGEF18 CCDC34 COL6A3 IL10RA SH3BGR NKX3-1 CCR1 CCN4 TXLNB CDKN2A RPS6KA2 CYP27A1 RRAD CRYBG2 TMEM45B MPZL2 PPP1R1A PAQR8 APOH CORIN ADGRD1 DUOXA1 TBX1 ACTC1 SORCS1 LPAR3 FOXQ1 CSMD1 S100A14 MSR1 STK17B CRIP2 FBLN1 TSPAN9 TRPC5 RBFOX1 MAP7 TTN HK1 ITGAX TMEM71 EMP2 BIN1 FOXL2NB CRIP1 SLCO2B1 CASQ1 PLCXD3 EPB41L2 ADRB2 SPOCK2 TCEA3 STRIP2 GPNMB ATP2C2 HOXC9 XIRP2 SLITRK2 EBF1 HGD CRYAB CDH10 EPS8L3 RGS1 COLGALT2 CHRDL1 MEP1A TMEM176B SNAP91 CMTM5 PPP1R1B GJB1 EPS8L2 RASSF2 COL14A1 GJC1 S100A10 HOXA11 IFTAP ADD2 ITGB1BP2 TRDN ASPG B3GNT3 PYGM ELF3 IRX1 HCLS1 CD24 HOXD11 SSPN COLEC12 CLIC5 GDF2 HNF4G ZIC1 B4GALNT3 SELENOW LGI2 RCN3 PLA2G2A HHLA2 RASSF5 SEZ6L2 MALRD1 STING1 GBP3 ITGA2 ABLIM1 SHD FBLN5 GOLM1 GPC6 ADTRP ESYT1 VAV3 HEY2 RRBP1 NEBL CYBA ADRB1 CNTN3 HNF4A FBXO40 NOX4 SULT1C2 KITLG CLDN2 AFAP1L1 PPFIA4 MXRA5 ADGRF4 TRMT9B SLC27A2 TIPARP CADPS CSF1R KIF13A ARHGAP30 ACACB DKK2 DMBT1 STXBP2 TGFBI DPYSL5 NPR3 ABCC3 CLDN11 POF1B IGSF9B RABGAP1L SLC22A3 CYP2S1 SLC2A8 LSR LDB3 DNAJC22 TMEM125 GCNT3 PRR15L TCAP RASD2 RYR2 SOX2 PTBP3 HDAC9 CYP26B1 SHTN1 A2M SIGLEC10 CILP PPARG PKP1 NCAM1 MTTP RGS5 TESC ADAM11 PLCL1 KCNH2 ATP1A2 SHOX2 GPRIN3 REEP2 FZD1 FMN2 AP1M2 MYOZ2 MAN1C1 ADCY5 RASGRF2 LAMA1 MEF2A ACSL5 CKM ARHGEF3 CADPS2 GDA PLPP7 AKAP6 ERBB4 UBASH3B IRF5 SLCO3A1 LRRC39 SLC20A2 SORL1 GPC4 CBLN2 VSNL1 DOK7 CD84 FOXL2 VDR RBP4 DPF3 CYBB ITPR3 LLGL2 TUBB3 B3GALNT1 PPARGC1A KCNJ5 SLC1A1 CDH17 FHL2 CRHBP FOXA3 C10orf71 FZD5 TGM2 SLC44A5 LOXL1 AZGP1 CCDC9B ALDH1A1 TNNT2 HKDC1 RBM20 SDC4 TMEM255A HSPB3 SELENOP GSTA1 NMRK2 ADGRG2 MAP3K20 MTURN CLIC6 ADAMTS16 MEF2C OXTR PRKAA2 NOSTRIN TMTC1 CEACAM5 MYORG PDLIM3 FILIP1 CKB NBPF8 ERBB3 ROBO2 QPCT LAMC2 RBM24 ESRRG MITF LRRC10 OVOL1 SYT10 AGT RCSD1 GOLT1A GJA3 SEMA7A C7 SH2D3A TBX4 FCER1G RBM38 CD109 CARD11 GCK SHROOM1 ABCA8 IRF8 TBX20 FGFR4 SMPX NEFL TRPM6 PRSS12 SLC6A17 ADAM23 ILDR2 NHS KLHL13 CREB3L1 KCNJ16 GALNT3 DUOX2 SLC2A4 CNTN6 XPO4 FRMD3 ZNF608 RARRES1 MIXL1 CCDC198 FAM3B COX7A1 PPP1R13B LTBP2 CD36 EBI3 BNIP5 EHD3 C2orf72 PPP1R12B ARHGEF9 NET1 WNT2 SPINK1 A1CF HOXD13 GOT1 DKK3 CFTR USP13 SERPINB2 ARID3A CASZ1 MYBPC3 FAM78A CLEC7A NKAIN4 OLFML2A ADAP2 P4HA2 LIPG CAP2 HOXC11 PROM1 CACNB2 APOBR NETO2 BMP2 MISP POPDC3 STAT4 MYL3 HRC CNN1 CLDN3 DHRS3 GPRC5A NEDD9 OAT FGF1 PPM1K SI JAG1 STRA6 SULT1B1 SNCA TUBA1C KRT4 CLDN4 AREG GATA4 CEP170B FGF13 CASQ2 ENTREP1 FBXO32 ELMO3 PKIG ALB EGFLAM DHRS7C ZDBF2 PRSS50 FSD2 PECAM1 ARL6IP5 KLHL38 MYL4 TSPAN2 EHF SLC5A1 TUBB LMOD2 SEC14L5 PGAM2 PRSS8 MET DUSP26 CDH13 FER1L6 SMAD6 CPNE5 SYT4 COL4A6 ATF3 GABRA4 BCHE HMGCS2 PLN RHPN2 TECRL DTX4 NPPB PIK3R5 NEFM ANXA13 CACNA1D CAMK2N1 NDRG1 NLGN1 NIPSNAP3B CCDC141 RGL3 LAPTM5 HAVCR2 CLEC3A RND1 OSBPL10 COL15A1 DENND5B RGS6 SACK1F HPN ERRFI1 ITLN1 PXDNL F2RL1 CYP2W1 CTSH TRIM55 PRKAG2 FABP3 PRUNE2 AHSG TRIM63 CRB1 COLQ IL32 PGM1 OXA1L PENK FGG LAMA3 LAD1 MYO1F MXRA7 SPON1 CDH1 CAB39L SRPX2 CPVL SPP1 RASSF6 SQOR RFX6 CAND2 PRKAR2B CAMSAP3 TENM3 PTPRZ1 EVX1 DRAM1 NR5A2 KRT5 GJB6 GYG1 CA1 BMP10 SFRP4 PGM2L1 MBP EGFR ITGA10 SLC7A5 RBM47 PHACTR3 BIRC3 SLC19A3 FHL1 KCNA4 COL8A1 CD9 PKHD1L1 RCAN2 CASK ISLR FOXF1 SLC26A2 SPHKAP CRYBB1 AMN TDRD5 ZNF385B FIBIN MDH1 TSTD1 HOXD9 HSPA12A MYO6 CDCP1 SLC25A4 TNNC1 GSTT1 ONECUT2 WNK2 MYO5B HSPB7 HOXC8 TRPM3 SPRING1 CNTN4 PDZK1 HS6ST2 HAPLN1 INAVA COX7B NEXN GPM6A GJA5 OTOGL KIF12 AP1S2 HOXC10 BEX1 THSD7B PPP2R3A PKIA SDK1 SLC6A4 HAMP MTUS1 PROX1 ST14 CMYA5 OTULINL CIMAP3 CPEB4 GLDC ALDOC MMP1 LGALS2 SKAP2 MGARP GABRB2 DOCK5 SYNPO2L MMP9 SGCA MAL2 CHCHD2 ATP1B2 ITGB8 FABP1 RETREG1 ITGB6 EPHA1 ANO9 TBX18 CHRM2 LZTS1 ITGB4 PPP1R3C FOXA1 CBLC ACTN2 ITGB2 PEX5L RRAGD ADGRG7 NALCN DNAJB5 KCNQ3 SYTL2 RBPMS2 KLHL30 ANXA4 ANO2 KLHL3 C1QC BMP5 SLC25A12 PLCB4 NKX2-5 PAM MASP1 SLITRK3 RIMS3 PIK3AP1 CORO6 ART3 SPOCK1 MYOM1 PRSS22 SPAG6 MYPN TMEM163 ADPRHL1 MORC4 LAMB4 ATP10A SRL DYSF MTMR11 ZNF703 ANKRD1 FGB TSKU A4GALT MAPRE2 GDF10 HACD1 SNTA1 SORBS2 TNFSF15 C3AR1 CDKN2B COL27A1 FRZB FAP ASB11 TFPI2 MYH14 TNNI3 ERVH48-1 SLAMF7 SLC8A1 RSPO1 ANO5 NHSL3 PLXNA4 VAMP8 PAX6 CPZ TMPRSS4 MARVELD3 DES SPI1 SRGN ATP10B PPL DPY19L2 CHI3L1 THBS4 NCF2 TAFA4 NEURL3 C1orf116 NELL1 ATP8B1 IKZF1 SMYD1 CRYGS MAPK13 KCNIP2 CAPN3 CD74 BCAM LCP1 ANO1 FXYD3 CALB1 SLC4A3 SORCS3 PPP1R14C CEBPA ESRP1 KRT13 EPCAM KLHL31 APLNR AGR3 HOXD10 GNAO1 MLIP MYO10 SPINT1 PDPN ETV1 PDK1 CLGN KLF5 PLEKHG6 KRT7 ANK2 HSPA2 HHATL MYOF PAPSS2 MYO7B KLHL41 POPDC1 EEF1A2 ZNF208 CAMK2A AOAH TNNI1 IHH CGNL1 TRH TYROBP MOXD1 HPGD SHH OTX2 RASEF MYO1D PDE1A CELF2 HCN4 CD82 USP28 UGT8 CAMK2D CD68 MS4A7 PTH2R
